Source: Rummagene, which extracts columns of genes from supplementary tables. Genes are given as human symbols even where the study used another organism, and not in the table's order.

Genes (14): ARID3A ARID3B ARID5A ARID3C ARID5B ARID2 ARID1B ARID1A JARID2 KDM5C KDM5B KDM5D ARID4B ARID4A
Column: gki145.nxml--HUGO_nomenclature
Caption: ARID subfamilies bind DNA with no obvious sequence specificity. These results are summarized in **Table 1**  Categorization of ARID subfamilies according to sequence specificityAT-specificARID3AARID3BARID3CARID5AARID5BSequence non-specificARID1AARID1BARID2ARID4AARID4BJARID1AJARID1BJARID1CJARID1DJARID2

Paper: PMC546134
